Paper: PMC9640600 (part 6 of 6)
Source: Rummagene, which extracts columns of genes from supplementary tables. Genes are given as human symbols even where the study used another organism, and not in the table's order.

Column: 42003_2022_4169_MOESM10_ESM.xlsx-SMCs_-_Hypoxia_vs_Normoxia-SYMBOL
Caption: DDAH1, CAV1, PDGFB, KLF2, APLN (Supplementary Data 6). HPASMCS co-cultured with PAH ECFCs showed 9**7**  Supplementary Data 7
Genes (993): ZEB2 BOLA3 DDX17 TMED5 PSMG4 NAXE TP53BP2 ZNF845 PEX10 DNAJC16 OLFML2B PRORP GPATCH2L ZNF526 ZSCAN22 DNAJC15 REST ZBTB21 NDUFS5 KNL1 HTR7 C20orf96 PNKD PHKG2 LSM2 PDCD6IP SMARCC2 TOR2A SLC39A3 TIMM23B ETFRF1 ZNF160 LYPLAL1 POLE3 HERPUD1 SLCO3A1 VPS11 RFC3 BORCS8 OXNAD1 LETM1 PRRC2C FNBP1L COA3 ARRB1 RAB33B RCC1 PRMT7 SAAL1 TMEM42 SLC35B1 CHORDC1 ALG5 CIB1 PDGFA MCL1 HTRA3 STK35 MPZ MAST3 AAMDC SBNO1 TNFRSF10D RPS14 ZEB1 NEU1 PMS2 C1S RIT1 BABAM1 SURF1 LYPD3 VRK3 FKBP5 ZNF558 PRDM8 CDC42BPB TMEM256 BTRC PATJ CETN2 CHURC1 SLC35A1 GSTZ1 EDRF1 ALDOA NDUFB1 TIGD6 HSPE1 TMEM160 SPRED2 CAMTA1 STARD10 DNAAF9 LMBRD2 UNKL EFCAB11 BNC1 LRRC27 UHRF2 ATAD3A CLPB ATG14 ADGRB2 DDX19B ANTXR2 GRB14 CCDC112 HGH1 FGF13 REX1BD TRIM39 POLR2A LRRC32 MPC1 CBARP PLK1 CKS1B ARNT STX10 EGLN1 PRPSAP1 UCHL3 SRRM1 DCUN1D3 COX17 CTTNBP2NL ANAPC16 ZNF181 RCHY1 RIC8B DCP1B GALM IFT25 MTCL2 CKAP5 PHRF1 RPL41 GPN3 RNF40 UBE2E3 DHRS1 ERI3 TOR1AIP2 RBM3 HSP90AA1 C18orf32 NPIPB3 NDUFV2 MCTP1 JADE3 ARHGAP19 LEPR ANKAR RBPMS POLR2J MALL ZNF585A TOMM6 ZNF646 SF3B5 NSRP1 RPS12 CD58 PDHB ATP5F1C SMG1 ZNF142 ZNF532 SMDT1 PTPMT1 APEH NEK9 CCL7 PPP1R3G FLNC MPV17L2 CRLF3 P4HA1 SHISAL1 HELZ2 TIPIN PCF11 CRACR2A PLEKHA8 LGALS3 STMP1 EIF4A2 ACP2 PET117 ADSL GNG2 MRPL55 CENPH EDEM2 COX7B TCEA2 MT1X ETS2 DOCK11 CISD3 ARL16 ANKRD27 STOML1 OGT TTC7B MYO9A PWWP2A PPIP5K2 PDE4DIP MTMR9 CTNNBIP1 NT5C UBA6 SLF2 RGS16 MYEF2 UBTD1 RUMY1 KLHL28 OTULIN GPX4 KRI1 BAALC CAMKMT ALG11 EXOSC8 AXIN2 NDUFS7 SOCS3 CEP70 ZDHHC1 GFM2 ZNF621 FARS2 EIF3CL NAPA N4BP2L2 PGP DDX3Y AKR1B1 RAB7B TMOD1 TRIM52 PLIN2 RAD1 ZNF285 RIN3 CNOT4 XIAP GCSH ZNF75A CENPM ZNHIT3 NDUFB9 GMEB1 BNIP3 SCRN1 MTMR4 GPI ANAPC13 AK4 ZNF121 PSME1 ZFPM1 LSM7 RTN4 ENG ST6GALNAC4 ZNF23 SAMD4A MYCT1 FANCC PDK2 ADGRL1 SH3BP5L RBM26 KIDINS220 MRPS21 UBE4A ZNF37A NUP62 TMEM205 COBLL1 ZNF428 FIS1 MYADM GCNT1 PROSER1 PNISR RAB3B EDA2R MAGOHB MYRF IFI27L1 ISOC2 TTC17 FIBP BRCC3 SLC60A2 ZDBF2 COQ4 CWF19L1 ZNF12 TLE1 CUTA TAX1BP1 EXOC1 TMEM101 ZNF449 USP13 DCTN4 HYAL2 RNF114 PSMG1 LOXL1 HYPK THAP6 MPHOSPH9 ATP5F1E GGCT REEP5 NUMBL PMF1 WDR47 ATP6V0E1 TMEM80 HACL1 C3orf18 TIPE3 POC1A TSLIG1 TCF20 ANKRD36C ZBTB11 MRPL14 PMM2 FXYD6 NPIPA1 C1orf54 APBB1 PPCDC ELP3 GET3 RAC3 NUSAP1 WDCP ZNF74 CMKLR2 TAPT1 GPM6B ZFP30 ZNF384 GYS1 TIMM10 YTHDF2 LNPK GGACT ZNF211 UBQLN2 ZNF250 ZNF302 SF3B3 CLN3 ANKLE2 PIGBOS1 DENND4B ZFTA UTY TFDP2 ENSA MRPS16 NME1 DDX20 CC2D2A CCDC71L SCAF4 TMED7-TICAM2 ADAMTS6 NBPF10 DYNC1LI2 DCLK1 BUB1B HOMEZ BOLA2 TKT MRPS25 GSTA4 BRWD3 TMEM14B UBFD1 RIPOR1 RFC4 AMDHD2 DENND5A CHLSN SRSF11 GOLGA8B SLC29A1 KMT2D MAVS ZNF362 LARP6 MFAP1 ZBTB1 NDUFB2 MED1 GPRASP3 NUDT14 IFI27L2 TCAF2 ITPA PLEKHH2 NSMCE4A TMEM141 STPG1 HSD17B14 WNK4 PLAU SNCA MNMIP1 ZNF680 NDUFB8 CARD11 MORN2 TGIF2 BNIP3L PPP1R7 ATP6V1F SHKBP1 PEX11A EIF2A LCA5 ADNP FAM234B HEATR5A SLIRP LRRC73 COMMD4 CCDC82 JTB SS18L2 SNAPC3 ANKRD39 SEMA6D WASHC4 BBLN CAPZA1 DCXR NKTR ZNF614 SYNJ2 GPHRA SMG7 YEATS2 AGPAT5 SYNRG SMURF2 FDX2 CEP135 ABHD18 HMGB3 EIF4ENIF1 ERH COPRS SCRN2 BAZ1B FDPS NDUFAF6 PARP3 FGF11 PLPBP ACP5 FAM180A ERMAP NISCH ROMO1 DCTN3 METTL4 ATP5MK ZFPL1 CSNK1G1 NIPAL3 ZKSCAN5 PRSS53 ATF7IP MAPK7 MRPL11 NBPF9 CCNH SIVA1 BCL9 UBL5 SFI1 PLEKHH3 AKR1C2 CFAP410 CREBZF TMEM47 NPIPB5 PHAF1 ZNF239 CBFA2T2 MRPL21 ZNF671 EMP3 PPP1R26 PTGES2 SMAP2 RNF5 CISD1 FOXRED2 CKLF ZNF701 IFI30 MIEN1 MRPL12 ZMYM1 NQO2 BOLA2-SMG1P6 ATP5PF LRCH3 PEX39 PEX6 RMND5A RHOBTB1 LYRM7 ZNF841 CABLES1 UQCRQ ZKSCAN1 CXXC5 GGA3 TMEM97 COX14 TXNL4A FABP5 RBP1 KIF1C SYT1 ANKRD10 MGST3 TMEM119 OSCP1 PYM1 POLR1B OPN3 TSGA10 RBM48 NPIPA9 JRKL IDH2 ANKRD52 TJP1 PDXP B4GAT1 ORMDL3 NRGN CYB561D2 NEU3 E2F3 CDCP1 TFIP11 COXFA4 ARHGEF18 GYG2 CMC2 MAPKBP1 TSC1 ZNF606 KDM3A SPG21 ELP5 POLL CCDC32 VWA5A TRIAP1 HECTD1 CENPW ENO2 RNF111 PSME2 GUK1 CRTC1 CENPN IFT27 ENO1 PPP4R3A MMAB RASGRF2 SMCR8 ALDH16A1 RBM10 CRCP RGP1 ATP5MG CCNT2 AFAP1L1 SLC43A2 PRSS35 ZNF654 ZNF398 ACOT8 SELENBP1 MIER3 KAT6A VMA21 TMEM35A HSPA1L RBM27 KDM3B FBXL18 SETMAR DENND3 BTN3A1 OSGEP ASPH NBPF19 GTF2IRD1 UQCC5 PLPP1 NDUFB6 TMEM209 RPL22L1 SMIM29 MVD ARF5 FDX1 ZNF174 S100A3 COLGALT2 CDK5 GBE1 ZNF274 HPS1 CHST7 TXLNA CACNG7 NME3 PNN NUDT19 ZBTB38 FBXO17 PCIF1 SCN1B MFSD11 POLR3D PSMB10 PMVK ACAT2 AFMID PPP1R12B TYRP1 KIAA1191 AMPH SCFD2 BEX3 CLOCK FUS SPCS3 OSR2 ADISSP ACAA1 DGCR6L DHODH CEP192 POLR2G MAP9 ETHE1 CSNK1G3 SNRPF PTTG1 LDHA PPP2R2A PSEN2 ADPRH LRP5 CTPS2 ZBTB40 GPATCH8 H2AZ1 ATP5F1D H1-2 HSPE1-MOB4 H2AJ ANKRD29 NMD3 STARD5 AKAP10 IL36RN LMO2 DHRS9 TGFB3 ZNF337 CRAMP1 RLF NDUFB11 BABAM2 PIN1 CDKN2B PSMB8 ZNF148 TOB2 KHDC4 SCAND1 C3orf80 DACT3 C11orf98 MPC2 ZNF175 FAR2 ARMCX5-GPRASP2 POLG TMA7 MAML1 ATP5MC1 CHPF2 GPHN NUBP2 HINT2 CCDC91 DBI COPZ2 MADD ANAPC11 MRPL20 ARID1A TACO1 ATP5MC2 EXOG POLR2L KDM5A SLX1A ZNF577 DCAKD SMIM7 NFYB ITGAE FKBP9 CTNNB1 DIP2A CDC20 PQBP1 FOS ARF3 ATOX1 THNSL1 S100A13 DUSP16 ZBED4 SDSL EYA3 SLC16A1 HBA2 CHD1 SLC33A1 PIWIL4 PKIG CEP170 EPN2 MSL1 R3HCC1L NDUFB7 GNG10 NATD1 SCPEP1 BTN2A1 TUSC2 NBPF15 NEFL ZFR PPA2 TOP3B GFER LIPE BLOC1S5 AP2S1 RAMP2 NDUFA11 TTBK2 CEPT1 ZNF322 SNRNP25 ORC2 IQSEC1 ABHD10 ARL6IP6 PAFAH1B3 CANX PRPF38B TSEN34 CAVIN3 ZKSCAN2 MRPS24 CCNT1 UPF3B A1BG CDKN2A TSPYL5 ZC3HAV1 CHM SNX16 FEM1A SSH2 BEX1 NDUFA2 MIF4GD DDX39A CHCHD5 SPATC1L RRN3 POGZ ATP6V0E2 GLMP DPM3 SLC6A17 ABRACL WHR1 AFF1 WDFY2 IFNAR2 ZKSCAN8 H2AZ2 SNCB CEP57L1 CGAS ZNF440 CIRBP TRAPPC2L CAMK2N1 TIMM8B PLEKHM3 BBIP1 ZNF354C VPS35 ZSWIM1 USP10 TLK1 ZNF770 ARFGEF2 MTF1 DNM1L GOLGA6L4 DCP2 DPF1 FAH NUDT8 ALG13 POLR2M PFKP LSM3 DARS1 PPID GLRX5 CSF3 ANKRD36B ETFB LUC7L3 LAMTOR1 UNC119B PUSL1 KLHL36 CCNY COA1 SDR39U1 TAF13 LRRFIP1 GTF2H5 HDAC8 PUS3 ARHGAP1 RANGRF ZNF382 KLHL21 ALDH1L2 KLF2 CBL ZNF576 ZNF596 MTX1 PCDH12 GTF2A2 SAMHD1 SPOPL ALDOC OXSR1 GCAT PCSK5 MCRIP1 KDM5B MAPK12 KIAA0586 PRPS1 NCOA2 GTF2E1 TAF9B BICRA ANKRD12 TAF1C PLOD2 PTGES COX8A TASOR2 ZFP14 BOD1L1 NDUFS8 ZNF518B RDH10 CDK4 PPIH TCF7 CHCHD7 PRADC1 GPR157 KRT10 C2CD3 MTURN SORD SYTL4 TSFM TMEM129 NKAPL RUBCN ZFP69 KIF26B HMGB2 FXR1 HDIP1 UBXN11 IQSEC3 ACTR6 AKAP7 RREB1 ZNF605 SETD2 GATAD1 ELK3 PPP2R5E RSL1D1 KLF4 SLX4IP PVR SH2B1 MEGF8 AURKAIP1 USPL1 DSN1 MREG CAPN5 TECR TOMM22 MAD2L2 ZNRD2 ATP5MC3 CLASP1 LSM10 PUM2 MAP3K6 ZNF30 NDUFA1 COX5A ERG28 TOMM5 ZFP82 CLDND1 INTS14 PTPRF ZNF354A BRPF1 SPECC1 GMPR CNST EFL1 ZFP36L1 RPL17-C18orf32 SDF2L1 CASC3 SPCS1 IL11RA RGS3 TM7SF2 CDK13 SPOCD1 MYL5 SACS MAP1S ARL4D MAST2 CMSS1 MTHFSD TROAP NFKBID INTS8
